Gene lists read by software from the paper's tables and supplementary files (Rummagene). Names were converted to human gene symbols, whatever the organism studied; row order is not kept.

Genes (12): ERBB2, IGF2R, GNAS, BRAF, KRAS, FGFR2, EGFR, NRAS, IGF1R, ERBB4, ERBB3, VEGFA
Column: ct9-15-e00751.nxml-Table_2-Unnamed_0

Paper: PMC11346883
